Source: Rummagene, which extracts columns of genes from supplementary tables. Genes are given as human symbols even where the study used another organism, and not in the table's order.

Genes (24): METTL3, ARSA, ACADVL, ANKZF1, ACSM3, RFNG, RHOT2, SRSF1, EXOSC9, QTRT1, ATG4B, TSEN54, SPSB3, WDR6, SGSM3, FBXL6, SH3GLB2, TYK2, CDK5RAP3, AUP1, TRPT1, HMG20B, ARGLU1, USF1
Column: 41525_2020_159_MOESM16_ESM.xlsx-BLCA-Unnamed_1
Caption: 0.1 and used these to cluster the patients. For most of the tumor types (**15**)  Supplementary Data 15

Genes (25): EIF4A2, SLC25A28, ZNF326, ARHGEF11, ARFIP2, IGSF8, RTKN, DLST, FUS, COG7, FASTKD4, AFDN, CHTOP, PDHA1, POMZP3, TAP2, ARHGEF10L, EIF4H, YBX3, ZRANB2, ESRP2, RBM28, ILKAP, HNRNPA2B1, EWSR1
Column: 41525_2020_159_MOESM16_ESM.xlsx-COAD-Unnamed_1
Caption: 0.1 and used these to cluster the patients. For most of the tumor types (**15**)  Supplementary Data 15

Genes (37): PAPOLA, RBM6, CYB561A3, ACSL1, NISCH, VIRMA, TUBGCP4, TM6SF1, TRA2A, APBB3, WDR73, SEC14L1, DDX17, ZMIZ2, RPL41, MTMR10, UBC, IRGQ, ACTB, SH2B1, ARGLU1, CANT1, SUN1, OGT, TP53BP1, CREBZF, RBMX, RBM5, GSAP, FAN1, CIDEB, PAXIP1, RAP2C, CEBPZOS, PHF10, HNRNPL, FGD1
Column: 41525_2020_159_MOESM16_ESM.xlsx-KICH-Unnamed_1
Caption: 0.1 and used these to cluster the patients. For most of the tumor types (**15**)  Supplementary Data 15

Genes (27): RNASEK, CDK10, ANKZF1, SRSF5, ATG4B, AKAP8L, N4BP2L2, PHF10, QTRT1, METTL3, PCBP2, ACADVL, OGFOD2, TIAL1, RFNG, DDX5, SH3GLB2, SRSF1, SPSB3, USF1, EPS8L2, VPS4A, LLGL2, WDR6, CDK5RAP3, OSGEP, HNRNPDL
Column: 41525_2020_159_MOESM16_ESM.xlsx-KIRP-Unnamed_1
Caption: 0.1 and used these to cluster the patients. For most of the tumor types (**15**)  Supplementary Data 15

Genes (35): CDK5RAP3, TMEM259, AKAP8L, QRICH1, RBM39, SLC25A28, SRSF2, HNRNPH1, UBA5, SRSF1, QTRT1, WDR6, SPSB3, ATP13A1, PARP2, USF1, RXRB, PHYKPL, BAG6, ATG4B, METTL17, RASSF4, TRMT2A, VEGFA, CDK10, SH3GLB2, PICK1, CALCOCO1, PI4KA, ARL6IP4, ACADVL, MAN2C1, TBC1D17, RHOT2, HDHD3
Column: 41525_2020_159_MOESM16_ESM.xlsx-KIRC-Unnamed_1
Caption: 0.1 and used these to cluster the patients. For most of the tumor types (**15**)  Supplementary Data 15

Genes (16): ACTB, ABCC3, LLGL2, MARCHF9, GBA2, SLC29A2, UBC, RHOT2, RABGGTA, PRKCSH, HDHD3, METTL3, SKIC2, INTS3, MKNK2, QTRT1
Column: 41525_2020_159_MOESM16_ESM.xlsx-READ-Unnamed_1
Caption: 0.1 and used these to cluster the patients. For most of the tumor types (**15**)  Supplementary Data 15

Genes (21): PHPT1, RPL41, PSME2, ZMIZ2, RSRP1, HMGN3, HNRNPDL, EIF4A2, DUS1L, LUC7L3, IFT172, METTL3, RHPN1, CDK5RAP3, SERF2, SAT1, SRSF7, ZRANB2, MRPL55, SRSF1, ULK3
Column: 41525_2020_159_MOESM16_ESM.xlsx-OV-Unnamed_1
Caption: 0.1 and used these to cluster the patients. For most of the tumor types (**15**)  Supplementary Data 15

Genes (17): AP1G2, EIF4A2, WBP1, RBM6, PRP4K, ECHDC2, SERF2, ANKZF1, SRSF1, RPL41, LENG8, PCSK7, SAT1, ACADVL, FUBP1, LUC7L3, SRSF2
Column: 41525_2020_159_MOESM16_ESM.xlsx-PRAD-Unnamed_1
Caption: 0.1 and used these to cluster the patients. For most of the tumor types (**15**)  Supplementary Data 15

Genes (16): NMT1, SDR39U1, DCAF7, LMNA, MTMR10, STUB1, SOD2, GBA2, RPL10, CEBPZOS, FTSJ1, UBC, NPIPB4, MRPL35, MBD6, SEC62
Column: 41525_2020_159_MOESM16_ESM.xlsx-UCEC-Unnamed_1
Caption: 0.1 and used these to cluster the patients. For most of the tumor types (**15**)  Supplementary Data 15

Genes (8): LLGL2, DMAP1, ILF3, IKBKB, RBM39, EWSR1, INO80E, COX20
Column: 41525_2020_159_MOESM16_ESM.xlsx-LUAD-Unnamed_1
Caption: 0.1 and used these to cluster the patients. For most of the tumor types (**15**)  Supplementary Data 15

Genes (17): ATP5IF1, ADCY3, CIDEB, ARG2, NPIPB4, CEBPZOS, NMT1, WDR33, SERF2, CSNK1E, DCAF7, PPIH, ARMH4, MKNK2, RABGGTA, GBA2, SDR39U1
Column: 41525_2020_159_MOESM16_ESM.xlsx-CESC-Unnamed_1
Caption: 0.1 and used these to cluster the patients. For most of the tumor types (**15**)  Supplementary Data 15

Genes (21): CDK10, KHDC4, FBXL6, ORMDL1, CLK1, CNBP, UBC, DDX17, CDK5RAP3, LGALS8, ACADVL, ARGLU1, DPH7, PHKG2, RPL13A, RPL10, WSB1, SUPT7L, RBM6, METTL3, RGL2
Column: 41525_2020_159_MOESM16_ESM.xlsx-LUSC-Unnamed_1
Caption: 0.1 and used these to cluster the patients. For most of the tumor types (**15**)  Supplementary Data 15

Genes (22): AK2, RPS9, KRT8, FTSJ1, MKNK2, GLYCTK, SDR39U1, CIRBP, HEATR1, DCAF7, CIDEB, SNRNP70, CEBPZOS, MRPL35, VPS4A, TCF3, DALRD3, GGCX, CKAP5, UBC, LMNA, SOD2
Column: 41525_2020_159_MOESM16_ESM.xlsx-LIHC-Unnamed_1
Caption: 0.1 and used these to cluster the patients. For most of the tumor types (**15**)  Supplementary Data 15

Genes (12): EIF4A2, CENPT, RPL27, CIDEB, SERF2, RPL41, RPS2, SAT1, DUS1L, RPL10, CDK5RAP3, HNRNPDL
Column: 41525_2020_159_MOESM16_ESM.xlsx-HNSC-Unnamed_1
Caption: 0.1 and used these to cluster the patients. For most of the tumor types (**15**)  Supplementary Data 15

Genes (35): CDK5RAP3, SRSF9, IP6K2, RHOT2, U2AF1L4, RBM6, QTRT1, TRO, ACTG1, TYK2, FADS3, RFNG, HMGB1, DPH1, SRSF1, RBCK1, BUD23, NUDT22, CDK10, TMEM9, DUS1L, SRSF5, ACADVL, NME4, ANKZF1, AKR1B1, CENPT, ALKBH6, GCFC2, PAXX, CCDC159, DXO, LUC7L, MAN2C1, METTL3
Column: 41525_2020_159_MOESM16_ESM.xlsx-LGG-Unnamed_1
Caption: 0.1 and used these to cluster the patients. For most of the tumor types (**15**)  Supplementary Data 15

Genes (34): MYH11, SAT1, PRKCSH, RSRP1, SERF2, EIF4A2, CDK11A, TPM2, DUS1L, HMGN2, HNRNPL, MRPL52, PSME2, METTL3, DYNLT1, ATP2A2, LRRC14, U2AF1L4, HNRNPDL, LUC7L, KLC3, RPL13, EWSR1, ACTB, CENPT, ESYT1, HMGN3, CDK5RAP3, LUC7L3, RABGGTA, LENG8, PRPF40B, HMGN1, ACSM3
Column: 41525_2020_159_MOESM16_ESM.xlsx-UCS-Unnamed_1
Caption: 0.1 and used these to cluster the patients. For most of the tumor types (**15**)  Supplementary Data 15

Genes (30): CHD3, ATAD3B, ANKZF1, DDX17, RBM6, LUC7L, SRSF1, CLK2, TOP3B, NME4, FBXL6, IP6K2, CHKB, SUPT7L, QTRT1, ACTG1, IFFO1, CENPT, LENG8, ACADVL, CDK10, TRIM3, SLC26A6, ACTB, METTL3, PRP4K, CDK5RAP3, MICAL1, LDB1, RGL2
Column: 41525_2020_159_MOESM16_ESM.xlsx-SKCM-Unnamed_1
Caption: 0.1 and used these to cluster the patients. For most of the tumor types (**15**)  Supplementary Data 15

Genes (15): EIF4B, ACADVL, WDR33, CEBPZOS, IP6K2, RPL41, LUC7L3, C1orf167, UBXN11, SAT1, GBA2, PRKCSH, SRSF1, MTMR10, MBD6
Column: 41525_2020_159_MOESM16_ESM.xlsx-THCA-Unnamed_1
Caption: 0.1 and used these to cluster the patients. For most of the tumor types (**15**)  Supplementary Data 15

Genes (9): EWSR1, ANKZF1, ACADVL, RPL13A, METTL3, RBM6, RGL2, RPL10, ACTG1
Column: 41525_2020_159_MOESM16_ESM.xlsx-BRCA-Unnamed_1
Caption: 0.1 and used these to cluster the patients. For most of the tumor types (**15**)  Supplementary Data 15

Genes (18): ORMDL1, CDK10, TYK2, RGL2, FADS3, GUSB, QTRT1, MAN2C1, SGSM3, CCS, ACADVL, ARGLU1, CDK5RAP3, ANKZF1, METTL3, SERF2, RBCK1, PAXX
Column: 41525_2020_159_MOESM16_ESM.xlsx-GBM-Unnamed_1
Caption: 0.1 and used these to cluster the patients. For most of the tumor types (**15**)  Supplementary Data 15

Genes (35): DAZAP1, HNRNPCL1, PABPN1, SART3, HNRNPL, CNOT4, HNRNPC, U2AF2, RBM24, TIA1, SFPQ, CELF4, RBM41, PABPC3, ELAVL1, PTBP1, CELF6, ZC3H14, PABPC4, HNRNPA1L2, CPEB2, ZCRB1, PABPC1, RBMS3, CELF5, RBM46, A1CF, IGF2BP3, RBFOX1, KHDRBS1, PABPC5, CPEB4, KHDRBS3, KHDRBS2, RALY
Column: 41525_2020_159_MOESM12_ESM.xlsx-Motif_analysis_262_introns-Supplementary_Data_11_Signficant_motifs_and_associated_RBPs_for_262_retained_introns
Caption: between the two clusters (adjusted p < 0.05, one-tailed Fisher’s exact test) (Supplementary Data **11**)  Supplementary Data 11

Genes (34): RBM24, IGF2BP3, ZCRB1, PABPC5, SART3, TIA1, SFPQ, DAZAP1, PABPN1, CNOT4, RBM41, HNRNPCL1, PABPC1, KHDRBS1, RALY, CPEB2, HNRNPL, KHDRBS2, CELF4, PTBP1, HNRNPC, HNRNPA1L2, U2AF2, RBFOX1, RBM46, RBMS3, KHDRBS3, CELF5, ZC3H14, PABPC4, CPEB4, A1CF, CELF6, PABPC3
Column: 41525_2020_159_MOESM12_ESM.xlsx-Motif_analysis_262_introns-Unnamed_4
Caption: between the two clusters (adjusted p < 0.05, one-tailed Fisher’s exact test) (Supplementary Data **11**)  Supplementary Data 11

Genes (1610): PPARG, XBP1, FOXE3, ZNF485, CREBZF, HOXC10, ZNF154, HOXA9, NFE2, INSM2, AEBP1, PRDM8, ZNF383, NEUROD6, PAX1, ZNF22, IKZF5, ZNF404, ZNF613, SP3, ZNF474, ZNF611, TCF12, PRDM15, FOSB, MTERF4, E2F6, ZNF428, ZNF397, ZNF736, ZNF391, NRF1, FOXA3, SOX17, ZNF566, SP140L, AHR, CPEB1, EMX2, ZNF853, HNF4G, ZFP69, MAFK, GMEB2, SOX13, PRDM6, ZNF343, SRY, ZNF563, ZFX, ZNF718, TFAP4, HOXB7, ZNF573, ARID2, ZNF197, PLAG1, ZNF544, HOXB8, KIN, ISX, PRR12, E2F3, ZNF577, CPXCR1, PRDM1, ATMIN, ZNF133, LHX3, IKZF2, CDC5L, ZNF511, TBX20, THYN1, ZNF512B, ZNF543, AHCTF1, GLMP, TRERF1, THAP3, NRL, ZNF41, ATOH1, ZNF565, HOXA10, ZNF679, TBX3, ZNF331, GPBP1, ZNF653, ZNF598, KLF15, ZFP28, ESRRB, E2F5, NFYC, CEBPE, KLF9, FBXL19, OSR1, TAL2, ZNF20, ZNF513, ZNF221, ZNF418, ZNF878, ZNF19, DMRT3, ZNF595, ZNF267, ESRRG, RFX2, PRDM13, TOPORS, HOXA2, ZNF491, SETBP1, NR1D1, ELF2, VSX1, TAL1, ETV4, ARNT2, ZNF587B, ZNF671, ZNF212, ZNF358, IKZF1, ARID3C, MLXIP, NANOG, ZNF451, ZBTB7C, THAP8, ZNF217, ZKSCAN4, MYRFL, ZNF468, ZNF385C, ZSCAN23, ZNF81, ZNF99, ZNF528, MSANTD3, TCF3, ZFHX3, MSANTD1, FOXA1, ZNF438, TBX2, ZNF517, FOXD1, PIN1, NFIX, TGIF2LX, DPRX, YY2, ZNF444, SMAD4, POGK, ST18, ISL2, ZNF302, SMAD9, HEYL, ELF1, NCOA3, SKOR2, CEBPD, ZNF669, CENPS, NR4A2, HES7, NR6A1, ZMAT1, ZNF322, ETV6, MYF5, PKNOX2, ZNF658, KMT2A, OSR2, ZNF837, ZIM2, ZNF276, PHOX2A, ATF5, DEAF1, PRDM4, NR2F2, ZBTB24, TBX21, NFIC, MESP2, SP7, NCOA1, ZNF135, ZNF169, MEOX1, MXD4, TEF, ZNF431, ZBTB8B, ZNF729, PATZ1, ZFP41, CENPB, ZFP2, SNAI1, ZSCAN20, NFIL3, BBX, TCF4, EGR2, BACH1, OTX1, FOXF2, DUXA, ETS1, MSX2, AR, NR2E3, DMRTA2, SALL1, HOXC11, FOXD4L4, MLX, ZNF844, SIX5, TBPL2, ZNF883, ZBED1, NFATC1, ZNF136, ZNF500, THAP4, RFX5, ZNF529, ZNF311, LHX6, SIX6, ZNF711, NR2E1, NFXL1, MYT1L, IKZF4, SREBF1, ZNF846, SPIC, ZNF318, MTERF2, DMRTC2, THAP10, ZNF235, TFCP2, GABPA, THAP1, ZNF254, GPBP1L1, MZF1, FOXO4, SOX5, ZNF25, ZNF446, OVOL3, MTERF1, ZNF91, MTF1, KCMF1, CSRNP3, POU4F3, HSF1, ZNF710, ZNF23, SCAND3, ZNF549, BHLHA9, ZNF555, OLIG2, ESX1, CREB3, ZNF277, EGR1, ZNF408, FOXD4L5, KCNIP3, EBF2, SP5, GSC2, GCM2, RFX6, ZNF735, IRF6, ZNF121, NR3C1, L3MBTL3, ARID3A, NFATC3, SIX1, BPTF, FOXB1, ZNF730, ZNF799, ZNF692, CREB5, ZNF347, ZNF189, NFYB, ZNF761, MEF2B, RFX3, ZNF436, BATF3, RORC, HOXA6, MSGN1, E2F7, GATA5, GRHL2, ZNF107, JRK, PRDM16, FOXJ3, HOXA4, LHX2, STAT3, ZNF727, ZKSCAN8, TSC22D1, PAX4, ZNF195, HOXA3, SP110, GFI1, ZFP82, PITX2, FOXR2, KLF7, SCRT1, TET2, ZNF268, ZBTB9, ZNF879, SPEN, ZNF716, HIC2, GTF2B, CBLL2, HOXC6, HOXB2, UNCX, ZNF300, ZBTB33, REXO4, HMX2, GFI1B, TBX4, LHX8, FOS, ISL1, STAT6, TEAD1, ZNF449, NFIB, ZNF71, KDM2A, ZSCAN2, ZNF575, KAT7, NR2C1, FLI1, THRB, ZNF774, ZFP92, HMX3, IRX2, ZNF419, CTCFL, ZNF460, FOXJ2, ZNF707, FEZF2, REL, MECOM, ZNF688, ZNF200, ZNF256, ADNP2, CEBPA, MYPOP, CEBPB, ZNF778, ZNF551, ZNF717, ZNF888, ZFP30, MAX, ZNF714, NFYA, TIGD2, ZBTB14, ZNF132, CREB3L3, ZKSCAN2, ZNF333, SP2, ZNF260, PPARD, IRF7, ZNF583, TERB1, ELK1, FOXK1, AKAP8, ZNF614, ZNF184, BAZ2A, KLF17, ZNF488, ZSCAN5B, SOX14, SAFB2, DACH2, ZNF37A, ZNF620, PRMT3, DMRT2, ZNF234, ZNF253, ZSCAN4, DR1, DLX3, ZNF329, CCDC17, USF3, ZC3H8, ZNF441, BACH2, ZNF683, ZNF793, ZNF514, GSC, HLF, SIX4, PROX2, ZNF385A, FOXD2, HOXB3, ZBTB42, ZBTB38, ZNF660, ZNF530, ZNF639, DDIT3, ARID5B, ZNF771, ZNF518A, ZNF296, TP73, ZNF705G, RUNX2, NHLH1, ZSCAN29, MYC, KMT2B, ZKSCAN7, ZNF615, HOXA5, ZNF536, ZNF860, PA2G4, ZNF664, RELB, SNAI2, ZNF654, ZNF146, EVX2, ZNF345, PTF1A, NFKB1, ARNT, BHLHE41, ATF7, ZNF532, ZNF804A, BSX, FOXA2, ZNF8, ZNF350, IRF3, DRAP1, ZNF33A, ZKSCAN1, ZNF891, ZNF785, ZNF24, ZNF695, NR3C2, ZNF230, DLX5, HNF4A, ZNF284, ZNF606, IKZF3, KDM5B, TEAD4, TF, ETV3, DUX4, KLF4, MKX, EPAS1, ZNF519, TTF1, MYBL1, USF2, FOSL2, MEF2D, POU6F1, TCF15, ZNF211, ZNF366, ZNF69, SOX1, RARG, FOXN4, SOX7, KLF6, SOX3, ZNF865, NFAT5, ZNF57, ZNF337, ZNF726, ZBTB10, HIVEP3, SHOX2, ZNF548, SP140, ZBTB3, ZNF471, PLAGL1, ZNF354C, ZNF843, ZNF442, NR5A2, ZNF605, ZNF747, EMX1, ATOH8, ZNF80, ZNF541, ZZZ3, ZBTB39, FOXR1, DBP, TP63, ZNF335, SCML4, RORB, ZIC4, BARHL2, KLF3, POU2F1, JUNB, HMG20A, RBPJL, HHEX, SAFB, ZNF34, JRKL, HOXD4, ZNF534, DRGX, POU3F2, KLF5, NEUROD1, HES2, ZNF557, ZNF423, ZNF608, SOX21, CXXC5, RREB1, ZNF831, PHF1, MNX1, ZNF157, FOXO1, HDX, GLYR1, MBD3, SPZ1, ZNF175, ZNF772, ZFP64, MEOX2, RHOXF2B, GLI2, PBX4, ZNF177, AIRE, BNC2, MECP2, WIZ, BARX2, ZNF407, ZNF623, HES1, ZNF281, BCL11A, ZNF28, ZNF699, ZNF766, SETDB2, IRX4, MEF2C, ZNF443, TCF7L1, ATF1, ZFP90, NR0B1, ZNF775, IRF5, ZNF816, HOXA7, SOHLH1, DBX1, ZNF581, GLIS3, ZNF713, RXRB, ZNF616, BHLHE40, CENPX, ZNF697, ZNF841, ZNF215, ZIC1, ZBTB26, MBNL2, DMRTA1, HOXD13, ZNF10, AHDC1, TPRX1, HOXB9, HLX, ZSCAN5A, THAP12, SP4, TBX15, ZNF70, DLX6, ARID5A, ZNF572, VDR, ZNF264, ZBTB32, NR2F6, THAP7, TBP, HES6, SNAPC5, STAT5B, ZNF430, ZNF705B, ZNF512, MYB, ZNF546, ZNF14, ZNF225, ZNF143, TMF1, HMGA1, PRDM9, ZNF484, TBX6, RBAK, HOXD8, CAMTA2, NR1I3, MAFG, POU6F2, ZBTB46, ZNF17, PAX3, FEV, ZNF763, ZNF84, TCF7, ZNF609, INSM1, ZNF700, SLC2A4RG, ZNF790, ZNF701, ZFP91, PRDM5, ZNF304, HOXB5, ZFP3, ZBED4, ZNF830, ZNF320, MXD3, HIC1, ZNF668, ZNF219, LTF, ZNF92, GLI3, CXXC4, TBX19, ZNF226, TLX1, MNT, ZGPAT, ZNF585B, OVOL2, MTF2, ZNF627, ZNF273, SPDEF, ZNF703, CASZ1, RXRG, ZXDC, ZNF275, SNAPC2, ZNF580, ZNF696, XPA, RUNX3, ZNF257, ZNF384, ZBTB44, ZNF629, AHRR, RFX7, ZNF560, LBX1, ALX4, ZBTB34, ZNF554, ZNF518B, ZNF556, CLOCK, ZNF764, ZNF728, ZNF589, MSX1, PDX1, HSFY2, ZNF66, ELF3, SOX2, KDM2B, ZNF385D, JAZF1, ZNF3, ETV7, GBX2, TCF20, ETV3L, HIVEP1, GATA3, IRF9, TBR1, ZNF12, HELT, CDX1, RHOXF2, CSRNP2, HOXC12, NR4A1, ZNF117, TSHZ2, ZBTB7A, NEUROG1, ZFHX2, HOXB6, IRX3, FOXF1, BAZ2B, TSHZ3, ZNF501, ZSCAN25, CHAMP1, ZNF648, ZNF579, HOMEZ, SP8, ZNF426, ZNF706, DMRTB1, TIGD7, PRDM10, GMEB1, ZNF804B, JUN, PKNOX1, OLIG1, ZBTB4, HOXD3, GRHL3, FAM170A, ZNF599, EBF3, ZNF587, LYL1, THRA, FOXB2, ZHX2, UBP1, ZBTB7B, THAP2, ZNF737, ZNF16, ZNF317, AKAP8L, ATOH7, PHF20, ZFP42, FOXM1, EHF, ZNF155, ALX3, PAX9, NAIF1, POU3F1, NKRF, ZNF821, ZNF875, GTF2I, MXI1, MAFF, ZEB1, MGA, STAT2, SRF, ZNF224, ZNF705A, EBF4, PBX3, MYRF, GATA6, ZNF585A, DNMT1, FOXN1, MESP1, RBPJ, FOXN2, PCGF6, SCRT2, DPF3, MAF, FOXO6, ZNF35, ETV5, NR1I2, POU2F2, ZNF316, ZNF326, NPAS2, ZNF274, SPI1, FOXD4L3, ZUP1, ZFP62, ATF3, FOXP3, ZNF85, ZBTB16, ZNF510, POU5F2, ESR1, ALX1, FOXS1, ZNF578, WT1, POU2F3, PITX1, ATF4, TLX2, ZNF813, ZNF112, RARA, MLXIPL, ZNF160, NR1H3, FOXN3, GCM1, ZNF367, ZNF675, ZNF704, REST, ZNF558, EVX1, ZNF550, FOXL1, ZNF282, IRF1, TBX5, FOXH1, MIXL1, ZNF567, ZNF777, ZNF808, CXXC1, ZBTB18, NFIA, NPAS4, KLF11, SATB1, ZNF222, ZNF649, ZNF749, FOXP4, BMAL2, POU5F1B, MSANTD4, NR1H2, TFDP1, TP53, KLF8, TERF1, ZBTB47, ZNF138, ZNF180, ZNF493, ZSCAN18, ZNF26, PAX7, ZNF561, ZBTB41, GLIS2, RAG1, LCORL, PRDM2, ZNF239, ZNF773, ZNF672, ZNF684, ZNF18, ZNF74, SOX18, SOX9, GBX1, FOXE1, LIN28B, RAX, ZBTB40, PURG, DMBX1, MBD4, OTP, SREBF2, ZFP57, RAX2, PLSCR1, ZNF619, NEUROG3, ZNF148, REPIN1, ZNF540, VENTX, NANOGNB, PHF21A, ZNF486, TFAP2C, DLX4, HEY2, TBXT, ZNF852, ZNF470, VEZF1, LHX9, THAP6, ZNF433, ONECUT1, ZNF750, ZBTB49, ETS2, ZNF845, ZNF385B, ZIC3, MBD2, ASH1L, TFEB, HOXD10, ZNF90, NHLH2, MEIS1, ESRRA, PLAGL2, FIZ1, L3MBTL4, BATF, GATA1, CTCF, ZNF571, RARB, KLF12, CREB1, MYCN, ZNF507, ZBTB35, DMTF1, STAT5A, RFX1, ZNF248, MEIS3, POU3F3, ADNP, ZNF641, ERG, ZNF792, YBX3, ZNF676, NOTO, NFE2L1, ZNF445, PURA, ZBTB25, LMX1A, LMX1B, ZNF780B, POU1F1, ZFPM1, ZNF618, ZNF75D, ZNF341, ZNF32, ONECUT3, LHX5, MBD1, TBPL1, FOXI3, ZNF229, POU4F1, ZNF286A, ZNF208, CC2D1A, ONECUT2, ZNF574, ZBED2, ZNF709, FOSL1, ZNF600, ZNF626, FOXO3, ZNF765, NACC2, TIGD3, MAZ, ZBED3, CENPT, CUX2, SP1, THAP9, ZNF655, RUNX1, ZNF527, SCX, ZNF805, STAT4, ZNF582, MSC, ARID3B, MYF6, NFATC2, ZNF492, FOXC2, ZSCAN21, SPIB, ZNF76, ZIC5, EEA1, ZNF165, PCGF2, KLF2, ZNF223, HES5, ZBTB17, MYSM1, POU5F1, MEIS2, TIGD4, ZNF782, ZNF410, E2F2, ZNF141, ELK3, PROX1, HSF2, SALL4, NR2C2, ZNF674, ZNF414, HNF1B, ZBTB6, DMRT1, FERD3L, ZNF776, TCF21, TRPS1, ZNF800, KLF10, HOXB1, ZNF354A, VAX1, ZNF250, HMGA2, ZIM3, GLIS1, FOXD4L6, ATF2, SMAD5, FOXD4L1, LEUTX, NFE2L3, ANHX, ZNF33B, GATAD2B, PHOX2B, ASCL5, SETDB1, NEUROD2, FOXP2, TFAP2B, ZNF114, PBX2, PPARA, HOXA13, MYCL, ZNF100, TGIF1, ZBED6, ZFY, ZNF280D, CIC, ZNF576, ZNF461, MAFA, DNTTIP1, TERF2, SOX4, PAX2, ZFP37, PRDM14, ZNF205, NFE2L2, NEUROG2, CREBL2, ZNF835, HOXC8, SKI, ZNF670, ZNF705D, ZNF880, NFKB2, ZNF181, ZNF266, ZNF263, THAP11, ZNF83, FEZF1, ZFP1, PRDM12, NEUROD4, ZNF597, SRCAP, ZNF836, ZNF415, NPAS3, HAND1, ZNF292, SP9, ZNF592, HAND2, IRX6, LHX1, PITX3, ZSCAN12, ZNF48, SEBOX, TBX18, ZNF2, RFX4, ZNF44, ZNF680, ZNF770, EOMES, ZBTB1, PRRX2, MYBL2, ZNF783, TFCP2L1, DOT1L, ETV1, HOXB13, CGGBP1, ZBTB43, GATAD2A, ELF5, NOBOX, ZNF93, ZNF786, OVOL1, MBD6, ASCL3, ZNF439, DACH1, SGSM2, ZBTB48, ZNF628, HOXD12, ZNF101, ZSCAN31, KLF16, ZKSCAN3, GTF2IRD2, CSRNP1, ZNF497, ZSCAN5C, IRF2, NCOA2, FOXJ1, PROP1, MITF, GSX2, SALL2, ZSCAN1, FOXI2, EGR4, ZNF75A, MEF2A, SKOR1, ZNF526, CRX, ARX, ZNF569, ZBTB22, ZNF552, LEF1, ZNF324B, ZNF691, TIGD5, TRAFD1, ZBTB11, ZBED5, ZNF559, ZNF814, ZXDB, ETV2, BRF2, ATF6, KLF14, ZHX3, ZNF416, RHOXF1, CREM, HIF1A, PAX8, ZNF134, ZNF79, ZHX1, ZBTB20, EGR3, HNF1A, ZIC2, GATA2, ZNF789, GTF2IRD1, ZNF285, ZNF182, ZSCAN9, FOXL2, ZNF630, ZNF395, ANKZF1, ZNF479, ZSCAN10, NFX1, PURB, SOX30, ZNF207, NR2F1, RELA, ZNF480, PREB, BCL6, ZGLP1, TWIST1, CHCHD3, L3MBTL1, ZNF469, E2F8, ZNF646, TFDP2, ZSCAN32, IRX5, ZNF687, ZNF665, SOHLH2, ZNF652, ZNF365, ZNF346, ZNF214, ZNF625, CREB3L2, ZNF140, BNC1, ZNF586, AEBP2, CUX1, ASCL2, SOX6, HOXD11, PAX5, ZNF280B, ATF6B, JUND, SOX15, TCF23, RBCK1, ZNF502, OLIG3, SNAPC4, HBP1, ZNF98, ZBTB45, ZNF721, ZNF562, TCF24, ZNF678, TFAP2E, ZNF467, HIF3A, HOXA11, JDP2, ZNF662, ZNF689, BMAL1, TEAD3, CDX4, VSX2, ZNF681, HIVEP2, CEBPG, ZBED11, IRX1, LBX2, USF1, ZNF213, POU3F4, BARX1, SCMH1, IRF4, ZNF425, SIM1, ZNF354B, ZNF398, ZNF334, DBX2, ZNF280A, ZNF768, MTERF3, TFEC, ARGFX, ZNF596, TWIST2, ZBTB5, ZNF524, ZNF827, GSX1, SIX3, HOXD1, VAX2, ZIK1, PEG3, TET1, HMGN3, ZNF362, BCL11B, SATB2, HOXC13, ZNF45, HOXD9, EBF1, SOX11, ZNF232, ZNF283, TCF7L2, RXRA, SNAI3, HMG20B, BHLHE22, TFAP2A, ZNF780A, CENPA, GZF1, HSFX2, FOXG1, E2F1, ZNF30, LIN54, ASCL4, ZNF174, ZNF621, ZNF280C, HOXA1, ZNF324, ZFP69B, ZXDA, GLI4, ZNF708, TBX1, THAP5, OTX2, NME2, TCFL5, ZFAT, NPAS1, CEBPZ, ZNF521, PBX1, FOXI1, ZNF677, ZSCAN26, HSF4, HEY1, TSHZ1, ZNF202, HES4, TIGD1, TGIF2, BHLHE23, ZNF251, ZNF724, ZNF667, ELF4, NR5A1, ZNF682, ZMAT4, ZNF503, ZFPM2, HOXC9, IRF8, ZNF227, ZNF568, HES3, SIX2, ZNF746, LHX4, PAX6, SOX8, FOXK2, EN2, KLF13, SP6, YBX1, ZNF43, ARHGAP35, ZNF644, ERF, ZNF570, NFATC4, ZNF432, DPF1, PGR, ZNF396, RLF, HMBOX1, CREB3L4, ZNF233, POU4F2, CAMTA1, YBX2, SMAD3, E2F4, GTF2IRD2B, ZNF829, FOXP1, AKNA, ZNF462, ZNF236, ZNF487, TFE3, RORA, ZNF850, ZNF287, MYNN, TBX10, CARF, POU2AF1, GRHL1, TFAP2D, SHOX, ZFP14, ZNF584, TET3, ZFHX4, ZNF7, TFDP3, EN1, TIGD6, ZNF417, NANOGP8, HSF5, ZNF490, SMYD3, DLX1, MAFB, SKIL, RFX8, ZNF823, HSFX1, ZNF594, STAT1, ESR2, CREB3L1, YY1, ZNF624, ZNF564, MYOG, ZNF394, ZNF784, ZNF440, HOXC5, HESX1, HOXC4, GLI1, ZBTB37, ZNF483, TLX3, LCOR, FIGLA, ZNF787, ZNF607, ZBTB2, ZBTB12, RBSN, ZNF473, SALL3, ZNF454, ZSCAN22, MYOD1, BHLHA15, ZNF610, ZEB2, ZBTB21, ZSCAN16, ZNF124, HMX1, TBX22, FOXC1, ZNF547, ZNF732, ZSCAN30, FOXD3, ZNF142, E4F1, HINFP, GATA4, ZNF420, ZNF382, NR1H4, ZNF506, CDX2, ZNF525, SIM2, ELK4, BCL6B, BATF2, ZNF429, FOXQ1, DZIP1, LIN28A, ZNF740, SOX10, SON, ASCL1, KLF1, NR4A3, ZNF77, ZBTB8A, PRRX1, HSFY1, HOXB4, GTF3A, TGIF2LY, ZNF496, ZKSCAN5, SMAD1, ZNF791, SOX12, FLYWCH1, NR1D2, CBX2, SP100, BARHL1, DLX2, ZNF319, MXD1, ZNF516, MYT1, FOXD4, TEAD2
Column: 41525_2020_159_MOESM14_ESM.xlsx-IR1_TF_ChEA3-Unnamed_2; 41525_2020_159_MOESM14_ESM.xlsx-IR2_TF_ChEA3-Unnamed_2
Caption: (TFs) that regulate this set of 258 RBPs using the ChEA3 program61 (Supplementary Data **13**)  Supplementary Data 13

Paper: PMC7733475 (part 1 of 6)
